Paper: PMC8939877
Gene lists read by software from the paper's tables and supplementary files (Rummagene). Names were converted to human gene symbols, whatever the organism studied; row order is not kept.

Column: RA-009-C9RA04037D.nxml--Epigenetic_modifiers
Caption: cells identified oxidative stress-related genes with greater than two-fold change upon TiO2 NP exposure (**Table 3**)  Differentially expressed genes (DEGs) and corresponding fold change (FC; >2) related to oxidative stressG1BNIP3PRDX3HSPA1AAPOESPINK1DUSP1G10ReCDHCR24
Genes (5): KAT2A HDAC9 HAT1 ESCO2 HDAC10

Column: RA-009-C9RA04037D.nxml--Oxidative_stress-related_DEGs
Genes (8): APOE HSPA1A PRDX3 DUSP1 DHCR24 SPINK1 BNIP3 PRB3
